Paper: PMC12869247
Gene lists read by software from the paper's tables and supplementary files (Rummagene). Names were converted to human gene symbols, whatever the organism studied; row order is not kept.

Column: main.nxml-Table_1-SOCS_proteins
Genes (8): CISH SOCS5 SOCS4 SOCS6 SOCS7 SOCS1 SOCS2 SOCS3
